Paper: PMC11433142
Gene lists read by software from the paper's tables and supplementary files (Rummagene). Names were converted to human gene symbols, whatever the organism studied; row order is not kept.

Column: pone.0311143.s003.xlsx-Sheet1-Name
Genes (131): PKN1, CTSD, PSEN1, ARG1, NOS1, SHBG, TRPV1, PIK3CB, PDE5A, F10, MAPK1, NOS2, MAPK14, UTS2R, CYP3A4, ADRB2, MMP3, TNNI3, ITGB3, CYP11B1, BRD4, ADORA2B, MME, ALOX15, MMP13, NR1H3, PIK3CG, CXCR2, P2RX7, MAP3K5, ESRRA, PIK3CA, MPO, SLC6A4, CYP2C19, NR3C1, MIF, DNMT1, EDNRB, TNNT2, PLAU, MMP8, KCNK2, P2RY1, CMA1, ALOX12, MAPK3, MAPK8, F2, ADRA2B, AGTR1, NR3C2, TSPO, NOS3, ESR1, OPRD1, CYP11B2, MMP7, NOX4, KCNE1, PTPN11, ESR2, GSR, ILK, AKT1, MTOR, CHRNA4, ADRB3, PPARD, CA3, BCL2A1, CTSG, PRKCA, GSK3B, CASR, TTR, EDNRA, DPP4, INSRR, PTGS2, TLR4, CNR2, MYLK, DAPK2, TLR9, KCNQ1, CASP1, NR2E3, G6PD, ABCC9, MMP2, HMOX1, HTR2A, EGLN1, PLA2G2A, ADRB1, HSD11B1, SERPINE1, EGFR, JAK2, VDR, PIM1, FGFR1, CYP1B1, MMP12, SLC5A1, ABCB1, CASP3, ROS1, PARP1, MMP1, SLC5A2, RAC1, ACKR3, SOAT1, HDAC4, SCN5A, PIK3CD, HDAC6, MRGPRX1, FLT1, S1PR1, PTPN1, ERBB2, PDE4D, CYP2D6, HIF1A, MMP9, MDM2, ADAM17, REN

Column: pone.0311143.s004.xlsx-Sheet1-Label
Genes (12): EGFR, MMP9, JAK2, PIK3CA, AKT1, HIF1A, TLR4, PTGS2, PIK3CB, CASP3, ERBB2, MTOR
